Source: Rummagene, which extracts columns of genes from supplementary tables. Genes are given as human symbols even where the study used another organism, and not in the table's order.

Genes (12): DBX1, ERI1, GLI3, LMO4, LRIG1, PLEKHA7, PPP1R1C, PRL, SP8, TOX3, UBE2V2, ZIC1
Column: supp_gr.249680.119_Supplemental_Table_S6.xlsx-Table_S6-Unnamed_4
Caption: Supplemental Material

Genes (13): DACT2, HS2ST1, ITPRID2, KBTBD8, PHC1, PPP1R3B, PRMT3, PSMA2, RPS13, SALL1, SNAI2, SOX4, SP4
Column: supp_gr.249680.119_Supplemental_Table_S6.xlsx-Table_S6-Unnamed_5
Caption: Supplemental Material

Paper: PMC6961570
